Paper: PMC9664095
Gene lists read by software from the paper's tables and supplementary files (Rummagene). Names were converted to human gene symbols, whatever the organism studied; row order is not kept.

Column: gutjnl-2021-326183.nxml--Gene
Caption: 30 upregulated and 11 downregulated genes in tumours with high signature expression (figure 3A, **table 2**)  Differential biology identified by HiFi-specific prognostic signatureAPOL3ARHGAP9C5orf56CD74CXCL11CYLDENTPD1FGL2FNBP1GBP1GBP2GLIPR2HCFC2IDO1IL10RAPAFAH1B1PARP14PSMB9PSME1PSME2PTP4A2PTPRCRTP4SAMD9SETXSMAP2SP110STAT1TRIM22WARS
Genes (7): CCND2 CCND3 FGL2 PNPT1 PSME1 SP110 WARS1

Column: gutjnl-2021-326183.nxml--Upregulated_genes
Genes (29): APOL3 ARHGAP9 CD74 CXCL11 CYLD ENTPD1 FGL2 FNBP1 GBP1 GBP2 GLIPR2 HCFC2 IDO1 IL10RA PAFAH1B1 PARP14 PSMB9 PSME1 PSME2 PTP4A2 PTPRC RTP4 SAMD9 SETX SMAP2 SP110 STAT1 TRIM22 WARS1
